Gene lists read by software from the paper's tables and supplementary files (Rummagene). Names were converted to human gene symbols, whatever the organism studied; row order is not kept.

Genes (786): AACS, ABCD4, ABCF1, ABCG1, ABHD13, ABLIM2, ACACB, ACAD9, ACER3, ACO2, ACSF3, ACTR1B, ACTR3, ACTR5, ACTR8, ACVRL1, ADAM12, ADCY1, ADGRE3, AEBP2, AGL, AGO3, AGPAT1, AGPAT3, AGPAT5, AGR2, AJUBA, AKAP13, ALG1, ALG3, ALPK1, ANAPC13, ANKRD27, ANKRD33, ANO10, ANXA11, ANXA6, ANXA7, AP4M1, AP5M1, APBB2, AQP4, AQP9, AQR, ARFGEF1, ARG2, ARHGAP11A, ARHGEF11, ARNT, ARRB1, ARSK, ASAH1, ASF1A, ASGR1, ASNSD1, ASPN, ASS1, ATG12, ATG3, ATG7, ATL1, ATN1, ATP10A, ATP2C1, ATXN7L2, AVEN, AXL, AZIN1, B3GLCT, B3GNT3, B3GNT8, B4GALNT1, B4GALT2, B4GALT5, B4GALT7, BACE1, BACE2, BAG2, BAIAP2L1, BAIAP3, BCAR3, BCL2L11, BCL6, BDH1, BEST1, BICRAL, BID, BORA, BPI, BPNT2, BRD9, BRF2, BRSK2, BSND, BTF3L4, BTRC, C11orf58, C1orf50, C3orf52, C7orf25, CA12, CABLES2, CABP7, CACNA2D2, CACNA2D4, CADM3, CALCOCO1, CALCOCO2, CALHM3, CAMK4, CARD8, CASP3, CAST, CATSPER2, CBFA2T3, CBR4, CC2D1B, CCDC12, CCDC127, CCDC32, CCDC33, CCDC69, CCDC89, CCDC90B, CCDC92, CCL18, CCL7, CCL8, CCM2, CCT8L2, CD300A, CD44, CD59, CD8A, CDCA7, CDHR2, CDIP1, CDK10, CDK16, CDK4, CDK5R2, CDKN2A, CEACAM5, CFAP91, CFLAR, CGRRF1, CH25H, CHEK2, CHIC2, CHORDC1, CHSY1, CIB2, CIMIP1, CLDN1, CMTM2, CMTM3, CNOT6, CNOT8, CNPY2, CNPY3, COA6, COL11A2, COL15A1, COMMD9, COMT, COPS8, COQ2, CORO1C, CORO6, COX17, COXFA4L2, CPD, CPSF1, CPSF2, CRB3, CREBL2, CRTAP, CRYZL1, CSE1L, CSNK1D, CSRNP1, CSTB, CT45A1, CTDSPL2, CTNNBIP1, CTSV, CUL3, CXCL11, CXCL8, CYB5A, CYB5D2, CYB5R3, CYBC1, CYBRD1, CYP20A1, CYP26B1, CYP2W1, CYP4F11, CYRIA, DACT1, DAPK1, DARS2, DBN1, DBNL, DCUN1D1, DCUN1D3, DDOST, DDX51, DERL1, DGAT2, DGLUCY, DIPK1A, DLEC1, DNAAF19, DNAJA3, DNAJC21, DNAJC30, DNMT3A, DNMT3L, DOCK5, DRAM1, DRG1, DTNB, DTYMK, DUSP10, DVL1, DYNC2I2, DYNLL2, DYNLRB1, DYRK2, DZIP1, EARS2, ECI1, EDC3, EDF1, EDIL3, EEF1AKMT2, EFCAB14, EFHD2, EFNB1, EHD4, EIF2A, EIF2S3, EIF4EBP2, ELK4, ELL2, ELMO1, ELP1, EML4, EMSY, ENOX2, EPN2, ERBIN, ERLIN2, ERMARD, ESRP2, ETS2, EVA1B, EXO1, FAM177A1, FAM20B, FAM222A, FARP1, FASN, FASTKD2, FAXDC2, FBRS, FBXL19, FBXO16, FBXO3, FBXO42, FCGR1A, FDX1, FECH, FEM1B, FGF11, FIRRM, FKTN, FLACC1, FLNB, FMNL3, FNDC3A, FOCAD, FOXK2, FRZB, FXYD5, GARRE1, GAS1, GATA5, GCG, GDAP1L1, GEMIN6, GEMIN7, GEMIN8, GGCX, GID8, GIGYF2, GIPC1, GLMP, GLT8D2, GLTP, GMCL1, GMPR, GNA12, GNAL, GNB1, GOLM1, GON7, GP2, GPATCH1, GPC1, GPN3, GPR107, GPR146, GPR171, GPRIN2, GPSM2, GRAP, GRIPAP1, GTF3C6, GTPBP8, GUF1, GYG1, GYS1, H2AC14, H3-3A, HADH, HAS3, HAUS8, HAVCR2, HCCS, HDAC7, HES1, HES4, HIGD2B, HIVEP1, HMGB4, HNRNPF, HNRNPH1, HNRNPK, HNRNPUL1, HOMEZ, HOXD4, HS3ST1, HSD17B14, HSDL2, HSP90AA1, HYCC2, IDH2, IFI35, IGBP1, IGFBP5, IGSF6, IKBKG, IL17RD, IL36RN, INTS14, INTS6, IRX6, ISCA2, ITGAV, ITGB1, IVD, JADE2, JAML, JPT1, JUNB, KATNBL1, KBTBD2, KCNG1, KCNJ10, KCNK15, KEAP1, KLF1, KLF11, KLHDC10, KLHDC3, KLHL5, KPNA4, KRABD2, LAD1, LAT2, LCA5L, LENG1, LGALS8, LIAT1, LMNTD1, LOX, LOXL3, LRFN3, LRP10, LST1, MACROH2A2, MAGEC1, MAGEH1, MAN1B1, MAP2K2, MAPKAPK3, MAPRE1, MARCHF6, MARCKSL1, MAT2A, MATN2, MBNL3, MCAT, MDM4, MED19, METRNL, METTL2B, MFGE8, MFSD2A, MIA2, MIMS1, MLANA, MLH3, MLPH, MME, MOCOS, MOV10, MPPED2, MPZL1, MRPL12, MRPL42, MRPL45, MRPS10, MRPS22, MRPS7, MSH5, MST1, MTCH2, MTDH, MTERF1, MTHFS, MTRR, MXD1, MYBPC2, NAPRT, NAPSA, NAT9, NAXE, NCBP1, NCBP3, NDOR1, NELFE, NIPA1, NIPA2, NIPBL, NKAIN2, NKAPD1, NKG7, NLE1, NLGN2, NLGN3, NOL11, NR1D1, NRXN2, NT5E, NUP88, OGT, OLAH, OSBPL9, OTUD4, P2RY10, P2RY6, PABIR3, PACSIN1, PAIP2, PANK2, PAPOLA, PAPPA, PARN, PARVA, PATE2, PCGF3, PCYOX1L, PCYT2, PDCD4, PDE4A, PDE9A, PDZD11, PECAM1, PER1, PEX10, PEX2, PHETA2, PHF2, PHF20, PHF20L1, PHF23, PHF8, PIDD1, PIGL, PIK3AP1, PIK3C3, PIK3CG, PIK3R3, PILRB, PINK1, PITPNA, PKN1, PLA2G12A, PLD4, PLEKHB2, PLN, PLP1, PLPP1, PLPP2, PLS1, PNN, PNRC1, PODXL, POLG, POLR1B, POLR2G, POP4, POU3F2, PPAN, PPIL4, PPP1R14D, PPP1R15B, PPP2CA, PPT2, PRAP1, PROSER1, PRPSAP2, PRR5, PRR5L, PRRC1, PSMD7, PTH1R, PTK6, PTPN4, PXMP4, RAB11A, RAB5B, RAB7A, RAD23B, RAD50, RAD51B, RAD51D, RAI14, RAI2, RANBP10, RANBP9, RASA1, RASGRP1, RASSF2, RBM15, RBM23, RBM5, RBM7, RCAN2, RCL1, REC8, RELT, RETREG1, RFK, RFT1, RHBDD2, RHO, RHOBTB1, RHOBTB2, RIN2, RING1, RIPK2, RLBP1, RNF126, RNF128, RNF150, RNF38, RNF41, ROBO4, RORC, RPL7A, RTCB, RUBCNL, RUNX3, RUVBL2, RXRA, RXRB, SAR1A, SCAMP2, SCAND1, SCG3, SCO1, SDF2, SEC14L2, SEC22A, SEC23IP, SEC61A1, SECTM1, SEPTIN11, SERBP1, SETX, SFXN1, SGSH, SHANK2, SHOC2, SIGLEC9, SIRT3, SKIC2, SLAMF1, SLC11A1, SLC15A3, SLC23A2, SLC25A16, SLC25A5, SLC25A6, SLC30A8, SLC35B4, SLC38A10, SLC39A3, SLC3A1, SLC40A1, SLC48A1, SLC60A2, SLC66A2, SLC6A4, SLC7A5, SLC9A8, SMC4, SMIM19, SMPD2, SNAP29, SNAPC3, SNRNP48, SNU13, SNX21, SNX4, SOD2, SOX18, SPA17, SPHK2, SPIN2A, SPOCK2, SPOP, SPRY1, SPRY2, SPSB2, SQOR, SRPRB, SRPX2, SSR1, ST14, STARD5, STAT5B, STIM2, STIMATE, STK17A, STK32B, STK39, STK4, STOML3, STXBP1, SUDS3, SUSD1, SUSD2, SYT11, SZRD1, TADA2A, TAF5, TAFA4, TAPBP, TBC1D10B, TBC1D2, TBC1D21, TBC1D2B, TBCD, TBL2, TBP, TCEAL4, TCOF1, TCTA, TEAD3, TENT5C, TERF2, TEX13A, TEX26, TEX30, TFDP2, THOC5, THRA, TIMM10, TIMM22, TIMM50, TIMP3, TLCD1, TLX2, TM2D3, TM7SF2, TMED4, TMEM106A, TMEM126A, TMEM127, TMEM144, TMEM164, TMEM179B, TMEM39B, TMEM45B, TMPRSS3, TMPRSS4, TNFAIP2, TNFRSF6B, TNFRSF8, TNPO2, TNS4, TOMM5, TP53RK, TP53TG5, TPR, TPTE, TRAF1, TRAM1, TREML2, TRHDE, TRIM39, TRIP6, TRIR, TSBP1, TSNAXIP1, TTC9B, TUBA8, TUT7, TVP23B, TWSG1, TXN2, TYW3, UBALD2, UBE2B, UBE2F, UBE2N, UBE2Q1, UBR3, UBXN4, URI1, USP11, USP5, UXS1, VAMP1, VEGFB, VENTX, VGLL3, VMP1, VPS26C, VPS37B, VPS39, VSIR, WARS1, WARS2, WBP2, WDR18, WDR33, WDR41, WDR91, WFS1, WNT2B, WSB2, XPC, XPO5, XPO6, XYLT2, YBX2, YOD1, ZC3H11A, ZC3H11D, ZC3HAV1, ZC3HAV1L, ZDHHC17, ZKSCAN5, ZMAT5, ZMIZ1, ZNF16, ZNF200, ZNF232, ZNF236, ZNF484, ZNF511, ZNF512, ZNF582, ZNF639, ZNF709, ZNF761, ZNF786, ZNF839, ZYG11B, ZZEF1
Column: emboj201042s2.xls-Sheet1-Gene_sym
Caption: Supplementary data 2

Paper: PMC2876958
